Source: Rummagene, which extracts columns of genes from supplementary tables. Genes are given as human symbols even where the study used another organism, and not in the table's order.

Genes (28): TUBG1 PLS3 SMC4 IFIT2 MYC ZNF268 SAA4 WWTR1 ZNF326 ANKRD1 MX1 AMOTL2 CCN2 EP300 NAPG RPLP0 NDRG1 CLN6 LAMC1 MYO18A TMEM101 ZNF493 PSME2 HOOK2 CHST9 CREBBP TRPC4AP KRT23
Column: mmc1.pdf-4-Unnamed_1; mmc3.pdf-20-Unnamed_1

Paper: PMC12670904
